Paper: PMC12622442
Source: Rummagene, which extracts columns of genes from supplementary tables. Genes are given as human symbols even where the study used another organism, and not in the table's order.

Column: ADVS-12-e05666-s001.docx-0-Gene_name
Genes (17): ACTB, ANG, CNNM3, DSPP, EMCN, GPI, HK1, LDHA, MRPS30, NDUFA7, RUNX2, SLC41A1, SLC41A2, TFAM, TRPM7, UQCC2, VEGFA
